Paper: PMC12163180
Source: Rummagene, which extracts columns of genes from supplementary tables. Genes are given as human symbols even where the study used another organism, and not in the table's order.

Column: jmm-74-02028-s001.pdf-3-GENE
Genes (49): ADGRB2, ARHGAP27, ASTN2, CCDC33, CENPP, CKS2, DPF3, ECM1, EPB41, FYN, GOLGA6A, HK1, IRAG1, ITPK1, KCNC2, KDM4B, KIRREL3, LANCL1, LMAN1L, LMNB1, LRP1, MAML3, MANBA, MAPK10, MAPT, MEF2D, MSH5, MYH3, NGF, NOL4L, NSG2, PALM2AKAP2, PCDH9, RAB5B, RABGAP1L, RPL37A, SAMD5, SERPINA2, SLC39A11, SLC7A7, STAT6, STK25, TBC1D22B, TCF4, TGFA, TLL2, TPM3, TRAIP, TRIM26

Column: jmm-74-02028-s001.pdf-4-KCND3
Genes (15): DGKH, FAM135B, KLRD1, LTK, MX2, NMT1, NUMB, PBX3, PCDH17, PHF21A, POFUT1, SLC12A5, SNUPN, TBXT, ZCCHC7
